Paper: PMC11845654
Source: Rummagene, which extracts columns of genes from supplementary tables. Genes are given as human symbols even where the study used another organism, and not in the table's order.

Column: 18_2025_5592_MOESM1_ESM.docx-2-SYMBOL
Genes (20): ANPEP, GGT7, GPX1, GPX3, GPX4, GSR, GSTA3, GSTA4, GSTM2, GSTM3, GSTP1, GSTT1, GSTT2, GSTZ1, MGST1, MGST2, MGST3, RRM1, RRM2B, SMS

Column: 18_2025_5592_MOESM2_ESM.pdf-1-Unnamed_0
Genes (5): ACSL4, FABP5, GPX4, MT-CO2, NOX1

Column: 18_2025_5592_MOESM5_ESM.pdf-1-Unnamed_10
Genes (6): ACSL4, FABP5, GAPDH, GPX4, MT-CO2, NOX1
